Source: Rummagene, which extracts columns of genes from supplementary tables. Genes are given as human symbols even where the study used another organism, and not in the table's order.

Genes (818): LRRFIP2 RPL36A TRMT11 ZC3H18 CCDC59 FARS2 EIF2AK4 ZMAT2 TLR8 LONP1 RPL13 GSPT2 PABPC5 INTS7 RBM18 ETF1 WDR36 ALKBH1 LSM12 TDRD15 PTRH1 FTO MRPL1 ZC3HAV1L MRPL33 GRSF1 RNASE10 RPS27 SMG9 DAZ3 RBM7 ADAT3 ZC3H14 XRN1 MRPL42 NYNRIN GNL1 DENR RPS5 LSM14B TSR2 RNASE12 PUS10 MRPL16 NXF2B MOV10L1 CAPRIN1 ENDOU TDRD6 FBXO17 NSA2 RPL41 MRPS9 GUF1 MRPL49 RPL27A AUH RPL3L DDX52 IFIT3 THOC3 MAEL CALR3 PAIP2 PTCD3 EIF3L RPS9 DDX4 CCDC86 MOV10 FBLL1 PRIM1 GSPT1 SNRPE PSMA6 RBM12B RARS2 HNRNPLL EIF3M ZCRB1 ARHGEF28 MRPS12 NOA1 MRPL14 TRUB1 POLR2J ZC3H12C TYW1 ZC3H12A RPS27A WDR46 MRPL47 NOLC1 TRMT1L RBMXL2 DNAAF2 CIRBP RPL7A CALR DNAAF6 TSLIG3A PTCD2 GTPBP2 YTHDF3 RNF113B RBM44 CTIF NKRF HENMT1 EIF4A1 BOLL TYW3 TRMT61B MRPS31 LARP4 RNASE13 RPSA ZC3H13 DAZ4 R3HDM1 LARP1 LARS2 RPLP0 NANOS1 CWC25 RPS26 R3HCC1 TNRC6B MRPS27 FASTKD2 DARS1 MRPL15 TDRD9 PA2G4 RPS4Y2 KHDRBS1 ERAL1 EIF2AK2 MRPL3 RBMX2 MKRN2 RNASEH1 RPS24 RPS25 MRPS18A MRPL30 NOCT RBMXL3 RBM43 EIF4E2 ZCCHC24 ENOX2 RPL35A POLR2K WDR3 ZNHIT6 RPL23A RPL19 INTS6L ADAT1 TSLIG3B RPS28 METTL25B EXOG WDR12 RPL11 RPS27L DAZ2 TENT4B RPUSD2 MRPL39 TDRKH YTHDC2 RIGI PAIP1 CLK1 RBMY1J DHX29 PUS7L MRPL53 ZC3H12B DHX9 SON MRPS22 RPS17 GATB UBA52 TRIT1 EIF3C WARS1 APOBEC2 APOBEC4 TRNT1 ZCCHC3 EIF2B2 PELO AKAP17A RPS6 IFIT1B MRPL10 MSI2 MRPL24 MRPS26 POLR2J2 MRPS24 DHX40 TRUB2 MRPS7 MRPL41 QRSL1 CPEB3 MRM3 RNH1 SERBP1 PAPOLB RPLP1 MRPS21 MTFMT G3BP2 ZC3H7A OASL CPEB1 RPL21 AAR2 EIF1 RBM46 CTU2 RPL31 NARS2 IREB2 RPL8 ZC3H11A RPL5 SUB1 RNASEL PTGES3 MARF1 PTCD1 RNASE7 RBMY1A1 SNRPG MRPL50 MRPL27 SIDT1 MTRF1 NSUN5 TPR CAPRIN2 ENDOG MTIF2 CCNT2 CRYZ MTERF4 AARS1 CSDE1 EIF4E EIF1AY SWT1 RNF113A ANGEL1 DDX55 EEF2 UHMK1 EEF1AKMT2 EIF1B RPL26L1 THUMPD1 NIFK PRP4K MAGOH FASTK TSLIG3C RTCB PIWIL4 BICC1 RPUSD4 PABPC3 CLK3 RNASE8 ENOX1 TDRD7 KHNYN RPL7 BARD1 TEX13A TRMT10B RPS15A SNRPD1 ZCCHC17 TRPT1 BZW2 EIF2S2 RNF17 FARSA RPL18 YBX1 VARS2 DXO ZFP36L1 ZC3H3 EIF4E3 EZH2 PHRF1 RPS14 TEFM RPL27 PABPC1L2B NANOS2 PARN MRPL52 CNOT1 DICER1 RAMAC GEMIN5 NOP10 DHX37 MTIF3 MRPL18 PAN3 SMAD3 SUPT5H RSL24D1 EIF5AL1 RPL32 CLK4 MCTS1 THG1L PABPC1L2A RNASE2 AGO2 RPL24 MRPS25 MRPL57 RIOK1 RPL28 DRG2 FAM120B LSM6 EIF2AK1 SLBP ZNF326 RPL7L1 RANBP2 MTO1 EEF1A1 MRPL21 SF3B1 PABPN1L NOP9 IFIT5 ELAVL3 EIF3B BCLAF3 MRPL13 ZCCHC9 MRRF ELAVL4 DHX30 MRPL43 HARS2 NSUN3 BRCA1 BCDIN3D LARP1B ZGPAT NUDT16L1 RPL30 EXO1 RBM26 EARS2 MRPL17 ZC3H6 ZCCHC8 PUM3 TDRD1 ZC3H7B PTRH2 ZFR DDX49 HNRNPDL CNP DAZ1 PNRC2 YRDC MRPL4 MRPL22 CMTR1 METTL2A STAU1 RRS1 RPL39 CCNT1 RNASE9 MRPL11 MRPL34 SECISBP2L EIF4A2 ZRANB2 RBPMS2 MRPL51 MRPL46 EIF4G3 RPL38 EIF5 TRMU FASTKD5 CMTR2 SSB DNAJC21 MEPCE RPL26 RPS4X MRPL37 RIOK3 RPL22L1 EIF2S3 DDX60L FARSB C11orf68 FAM120A RPL14 GFM2 ZRSR2 RNASE3 ZC3H10 RPS3 MTHFSD RPL23 SRRM3 RPS16 RC3H1 RPL37 TLR3 ADAT2 LSM3 MRPL38 SPOUT1 DUS4L SMN1 PRORP METTL2B DDX60 CDK9 PRPF40A DUS1L TDRD5 AKAP1 EIF4B MRPL2 ZFP36L2 MAGOHB AGO3 HNRNPA1L2 CPEB4 SBDS RPL3 EIF4H EIF3J GEMIN4 GATC TFAM RPS12 PRR3 JAKMIP1 RBMY1F WDR43 AGO1 DYNC1H1 RPL9 MRPL32 CMSS1 ADAD2 MRPS5 ZMAT5 TRMT2B ANGEL2 DALRD3 DARS2 PCBP4 EIF1AX KHDC1 NSUN2 ZCCHC13 MARS2 NCBP2L ZNFX1 DZIP3 ZNF473 WARS2 RPL39L RPL35 ZC3H15 C2orf15 LSM10 DUS2 CHERP CPEB2 RPL4 MKRN3 RPS29 PSPC1 RBM33 FASTKD1 RPL17 TXNL4B POLRMT TARS2 PIWIL3 ACO1 RPL37A MRPS2 MRPS33 RPL10L RPUSD3 RPS18 EIF3D RPL36AL RPL36 CPSF4L ZC3HC1 RPS2 RAVER1 PARS2 EIF2A TRMT13 TUT4 CWF19L2 TRMT1 VARS1 TENT4A MRPS18B FXR2 IMP4 SART1 ZC3H8 ZNF346 PABPC4L UBA1 RPS3A DDX43 RAN SCAF8 RPS10 SF3B6 CWF19L1 MRPS16 RNASE4 FASTKD3 BZW1 MRPL58 ZNF768 SMG8 TRIM56 MRPS34 ERI3 EIF4G2 PHF5A HNRNPCL1 IPO4 PIH1D2 RPS21 PPIH RPL22 MTRF1L ENDOV RNASEK EIF2B1 ZNF239 RPS7 GPATCH4 DDX53 MRPS10 DHX58 PDE12 POLR2J3 RC3H2 YTHDF2 MRPL55 RPLP2 DNAJC17 RBMY1B PUSL1 PUM1 ZC3HAV1 EIF5A XPO1 MRPS30 RPS15 RBM38 RPS19 FDXACB1 LENG9 HNRNPC PABPC1L RPL6 TRMT112 PIH1D1 PUS7 EXOSC7 PSMA1 KIN EIF2D CARS1 RPL10 ZCCHC2 ZFP36 ZCCHC14 TUFM URM1 EIF5B DHX57 YTHDF1 HARS1 CNOT11 PIWIL1 IARS2 NUTF2 YBX3 SPATS2 EIF4G1 YARS2 RPS4Y1 LRPPRC RTL3 TNRC6A TYW5 MRPL20 HBS1L LSM14A EEF1G UBAP2 PTRHD1 PTGES3L-AARSD1 PRKDC ABCE1 ZNF579 IFIT1 RPL34 CARHSP1 TRIM21 PNPT1 KGD4 EIF4E1B ZNF598 MRPL28 LRRC47 RPS8 RBMY1E C1D CCAR2 GPATCH8 TNRC6C PSTK MRPL12 TYW2 PLD6 EIF3CL MRPS11 UNK LARS1 SMG1 SRPRA NCBP3 UTP14C RPS23 ERN2 DDX10 SF3B4 PINX1 CTU1 FAM120C CCAR1 SRBD1 LCMT2 THUMPD3 RPL15 MRPL9 NSUN6 RPS20 WDR83 ZC3H12D RPS11 SF1 TST DYNLL1 RBMY1D RBM41 CANX EIF3I MRPL48 RPL13A EIF2B4 IFIT2 RALYL CDC5L PUM2 CARS2 SAMHD1 TARS1 TFB2M RPL12 RRP7A ZC3H4 ILF3 WDR4 MRPS18C RPS13 RPL18A TDRD10 TRMT44 MRPS28 RPL29 AKAP8 DDX6 AARSD1 EIF2S3B EIF3H RNASE11 MRPL44 MRPS17 TSR3 NSUN4 EIF2B3 PIWIL2 THUMPD2 AGO4 SARS2 ZFR2 TRMT2A TUT7 ZNF638 AZGP1 CDK5RAP1 EDC3 KHDC1L ZNF385A UPF1 TRMT10A MKRN1 USP39 DIS3L2 FASTKD4 MRPL45 GTPBP1 MRPL35 FTSJ1 NPM1 ZNF622 TDRD12 PES1 L1TD1 HELZ MRPS35 SMN2 RRBP1 GFM1 RNASET2 SRP14 INTS3 EIF2AK3 LSM11 MTRFR ZFC3H1 LARP4B TFB1M PAIP2B NARS1 EEF2K METTL5 NSUN7 CNOT10 SIDT2 SAMD4A RUVBL1 TENT5A EEF1B2 TRIM71 RNASE1 MRPL23 MRPL36 ERN1 SRP9 MRM1 QTRT2 SNRPF ZMAT3 PRKRA TXNL4A WDR5 EPRS1 AARS2 SKIC8 TLR7 RPUSD1 ELAVL2 DIS3L ZCCHC7 DHX34 CLK2 MPHOSPH6 TARS3 RNASE6 NXF2 HNRNPA3 MRPS6 DDX20 SFPQ SRPK2 RIOK2 DUS3L ERI2 FAU R3HCC1L RBMS3 RPL10A DDX59 MRPL54 DZIP1L
Column: MSB-16-e10025-s002.xlsx-Sheet1-Unnamed_1
Caption: for CIGAR‐seq. Meanwhile, a gRNA library targeting 829 RNA‐binding proteins (RBP) was synthesized (Dataset **EV1**)  Dataset EV1  Click here for additional data file

Genes (773): RPL7L1 MRPL53 MRPL13 MRPS31 DHX9 DICER1 RPL36A DDX4 EXOSC7 PIWIL1 ZC3HAV1 RPL34 RPUSD3 CPEB4 KHDRBS1 ALKBH1 MTFMT KHNYN KGD4 WDR4 TSLIG3A MRPS12 PSPC1 SPATS2 WDR3 GRSF1 MRPS18B RPL13A ZC3H3 ZCCHC24 RNASEK RNASE12 ENOX1 RPL26L1 JAKMIP1 CCNT1 MRPL51 MPHOSPH6 EZH2 AZGP1 TARS2 TRMT10B EIF5AL1 IPO4 SNRPE RPL15 BZW1 LENG9 DHX30 ABCE1 PIWIL4 SF3B1 MRPL57 RRS1 RPL4 PAIP1 FASTKD3 RPSA AGO4 MKRN1 MRPL58 RPS20 CLK4 RPS4X QRSL1 DRG2 TNRC6B SRP9 AKAP8 CTIF PRPF40A ACO1 RPL41 TRIT1 PABPC5 PSTK EIF2AK4 SBDS RNASE3 CMTR2 ANGEL2 TRMT10A CARS2 EIF4G2 VARS2 SAMHD1 TDRD5 MRPS28 EIF2AK1 SSB CLK3 CIRBP ZFP36 DHX40 RBM7 TARS3 MTIF2 WARS2 RNASE8 RPLP2 RPS23 DDX10 TSLIG3B RPL11 MRPS7 PCBP4 TSLIG3C RPUSD2 CALR MARF1 NOA1 RPS27L PAPOLB SMG9 TUFM PSMA6 DYNLL1 CPSF4L PSMA1 INTS6L ZCCHC13 NSUN7 TEX13A ZC3H14 MRPL43 FBXO17 MCTS1 TRMT13 FASTKD4 MRPL20 MRPL21 C2orf15 YBX1 CCNT2 NIFK CANX LSM11 NSUN3 TRMT11 NOP10 RPS21 YTHDC2 RNASE13 EIF1 METTL2B C11orf68 ENDOG ZFR TYW3 RPL18 SNRPD1 RRBP1 CWF19L2 PRR3 RIOK2 HNRNPA1L2 MRPS24 OASL RARS2 GTPBP1 TDRKH ZRSR2 RNASE2 HBS1L RPL30 TST THUMPD3 RAMAC RNF113A TYW2 AARSD1 IFIT1B KHDC1L MRPL38 DDX49 LARP1B DDX6 TDRD15 RTCB FASTKD1 THOC3 FARS2 SNRPF MRPL50 TRUB1 ZMAT5 HNRNPLL RNASE1 RNASEL TYW1 MTRFR TRMT1L RPL10L ZGPAT CAPRIN2 ENOX2 PUS7L EIF4E1B BCLAF3 ZC3H18 SKIC8 AGO2 ZCCHC8 CWC25 DDX52 MRPL17 AKAP1 MRPL24 CCAR1 LARP4B MTO1 TUT7 DNAAF2 RPS24 CMTR1 UBA1 ZC3H7B PAIP2 RPL12 RPS16 GATC RBM41 TSR3 TUT4 RBM12B DIS3L PINX1 SF3B4 MRPL32 XPO1 MRPL9 DYNC1H1 WDR43 MRPL27 WDR12 PABPC1L FARSA KHDC1 RPS25 ELAVL2 TDRD6 DZIP1L EXO1 GEMIN4 TFB1M EIF3J RPL3L STAU1 ZC3H4 HNRNPCL1 R3HCC1L RPL24 PTRH1 URM1 PTCD1 HARS1 MRPL48 RBMY1F EIF2D RPS10 RAN MTRF1L RC3H1 SMG8 ZCCHC7 RPS3 LARS1 MARS2 TENT4A MRM3 ZCCHC9 MRPS5 MKRN3 SARS2 APOBEC2 MRPS35 SECISBP2L MRM1 SCAF8 ZCRB1 UBA52 TDRD9 SUPT5H FAM120B DDX55 PIWIL2 RPL5 GPATCH4 LCMT2 YTHDF1 MRPL39 ANGEL1 PRKDC RPL10 PIH1D1 EIF2B4 RPS15 RPS4Y1 GPATCH8 TRMT44 MRPS18C DDX20 CNOT1 EIF4E RNASE4 HNRNPA3 RPL38 DDX43 PES1 INTS7 TLR7 WDR5 RPUSD4 RPS9 ZC3H7A ZC3H12B L1TD1 POLRMT MRPL2 RPS7 DIS3L2 EDC3 SF3B6 LRRC47 DNAJC21 DHX34 MRPS18A EIF3D FASTKD2 RPS5 SPOUT1 GNL1 CRYZ SMG1 PARN RUVBL1 MRPS25 DXO THG1L ARHGEF28 ZNF598 CPEB1 ZCCHC17 AARS1 ZC3HC1 EXOG ENDOU PABPN1L CARS1 RPL7 EIF3L NSUN2 ZFP36L2 MRPL34 EIF3B RPL27A MRPL33 EEF1AKMT2 THUMPD1 ZC3H6 IFIT3 RANBP2 RPL39 MRPS27 MRPL41 RPL32 MRPL52 YTHDF2 ADAT1 ZNFX1 SIDT2 KIN ZC3H15 GATB PNRC2 EEF2 LRPPRC EIF2AK3 ZNF638 IARS2 TNRC6A BICC1 TRMT61B RBM38 DHX29 MRPL4 DNAAF6 AGO3 LSM12 RPS2 SRBD1 RNASE6 XRN1 CNP ZCCHC14 MSI2 ZC3H11A RALYL PLD6 SMAD3 IMP4 TENT4B PARS2 ERAL1 FASTK NOCT ERN2 MRPS33 MRPS11 EIF4G3 PUM1 IFIT5 TRMT112 EIF4B PAN3 CTU2 PUS10 PHF5A UTP14C MRPL37 YBX3 RPS11 NSUN6 TSR2 ZNF768 EIF5B ADAT2 NCBP2L CWF19L1 PRORP RNASET2 CLK1 TYW5 PUS7 RIGI ZFP36L1 RPS18 SART1 ZNF239 SERBP1 VARS1 LONP1 NUDT16L1 EIF1B TRIM21 LSM6 RRP7A ZC3H10 MRPS16 ZMAT2 PTGES3 CDC5L LSM10 RNF17 RPS14 WARS1 EIF2AK2 RPS4Y2 HNRNPDL TRIM56 SFPQ EIF2S3 ZNF473 ZNF346 THUMPD2 ZNF385A RPL31 CNOT11 EIF3H DENR BARD1 CMSS1 ZFC3H1 RPS19 PUSL1 ELAVL3 METTL25B RBM43 TENT5A MRPS6 RBM26 SAMD4A PIH1D2 RPS12 NSA2 FDXACB1 PPIH BOLL MRPL49 ZC3HAV1L SRP14 DUS1L DDX59 EIF3M NUTF2 SRRM3 CPEB3 EIF3I NARS2 NKRF TRMU FAM120C APOBEC4 PA2G4 C1D MRPL14 MTIF3 GSPT1 ETF1 SRPRA ENDOV ZMAT3 SNRPG MRPL11 POLR2K PHRF1 PABPC4L LARS2 ZNF622 DDX53 RNASE7 RNASE10 TRMT2B TRPT1 EIF2A MRPL46 ZC3H8 MAGOH MOV10 DDX60L G3BP2 RPS6 POLR2J LARP4 RNASE9 NSUN4 HENMT1 ZC3H12D MRPS2 MRPL55 RBM44 MRPS22 LSM14A AUH CLK2 MRRF DARS1 RPS26 IREB2 MRPL15 RPL10A DALRD3 NPM1 RPL37 AAR2 CTU1 RIOK3 ZC3H12C ZNF579 MAGOHB FTSJ1 RPS29 AKAP17A EIF4A1 RPS27A ADAD2 MRPS34 UBAP2 RPL22L1 NANOS1 RBMXL2 RNF113B WDR36 ZFR2 RPL6 PABPC3 LARP1 PTCD3 MRPL47 RBM18 HARS2 EIF2S3B QTRT2 ERI2 INTS3 MRPS9 RPL39L TLR8 R3HDM1 RPLP1 ZC3H12A EEF1G CPEB2 MRPS26 YARS2 TLR3 RPL14 RPL23 TNRC6C RBM46 MRPL18 DZIP3 RPS3A DUS3L ADAT3 MTERF4 RTL3 MRPL42 ZCCHC2 BZW2 NANOS2 USP39 RPUSD1 MTHFSD CALR3 METTL2A DDX60 SIDT1 UPF1 EIF4A2 PRIM1 MRPS10 CDK9 CARHSP1 EARS2 MRPL1 PRKRA RPL22 LSM3 MAEL RPL8 CAPRIN1 EIF4E2 ZNHIT6 FAM120A PUM2 GFM2 DNAJC17 PUM3 NOLC1 ZC3H13 TRNT1 TRMT2A CNOT10 MRPL3 ERN1 NCBP3 SLBP RBM33 ZRANB2 SON MRPL45 TFAM BRCA1 DHX58 GTPBP2 FAU SRPK2 RPL36 MRPL12 CHERP DUS2 LSM14B RPL29 MRPL23 PTCD2 TDRD12 UHMK1 MRPS17 TDRD1 MRPS30 GSPT2 RPL17 RPL36AL WDR46 SF1 YRDC EIF4H RIOK1 UNK CDK5RAP1 MRPL28 GFM1 FXR2 AGO1 MRPL10 FASTKD5 SUB1 GUF1 RC3H2 MRPL16 ZNF326 ERI3 MTRF1 RBPMS2 PNPT1 EEF1B2 NOP9 EIF5A DHX57 EPRS1 RBMX2 R3HCC1 CSDE1 RBMXL3 MRPL36 RNASE11 PRP4K TXNL4B NSUN5 MEPCE WDR83 PELO HELZ TDRD10 TRUB2 RBMS3 TRIM71 RPL7A MRPL30 RSL24D1 NYNRIN AARS2 METTL5 EIF2B1 ZCCHC3 RPL26 EIF2S2 SWT1 IFIT2 RAVER1 PAIP2B RPL28 LRRFIP2 RNASEH1 PDE12 TEFM RPL3 TFB2M ILF3 IFIT1 MOV10L1 TDRD7 PTRHD1 PTRH2 EEF1A1 MRPL44 EEF2K RNH1 YTHDF3 CCAR2 TARS1 EIF4E3 MRPL22 FBLL1 PIWIL3 RPS15A EIF5 TRMT1 ELAVL4 DUS4L HNRNPC MRPL54 MKRN2 DHX37 BCDIN3D MRPS21 EIF2B2 CCDC86 MRPL35 TPR DARS2 FTO
Column: MSB-16-e10025-s003.xlsx-Fig1d_FURIN_NSUN2_Indep_table-Unnamed_1
Caption: hit with all six gRNAs decreasing the m5C level effectively (Fig 1D and Dataset **EV2**)  Dataset EV2  Click here for additional data file

Paper: PMC7701898
